Paper: PMC12069314
Source: Rummagene, which extracts columns of genes from supplementary tables. Genes are given as human symbols even where the study used another organism, and not in the table's order.

Column: Table1.docx-0-AATF
Genes (99): BAD CD74 BCL3 CD27 BLOC1S2 ARMC10 BMP5 BCL2L14 ANXA6 ACVR1 ATM CD24 BCL2L12 BECN1 ARRB2 CHCHD10 CASP8 ATF3 CDKN1A ADORA1 CD38 AR CDKN2D CASP8AP2 BMF BRCA2 BNIP3L AKT1 CHAC1 CD28 CD3E BDKRB2 AIFM1 BCL2L1 CASP2 CHEK2 ATP5IF1 CASP5 CCAR2 BCLAF1 CASP4 BRSK2 CFLAR CD44 CAAP1 BCL2L10 ACKR3 ATP2A1 BDNF BCL2L11 CD14 ATF4 BCL2A1 BAG6 CD70 BIRC6 BNIP3 BCL10 ABL1 CAV1 ASAH2 CASP12 ACAA2 ATP2A3 BMPR1B CCK AGTR2 APAF1 ARHGEF2 BCL2 APPL1 CLU BCAP31 BRCA1 CASP9 BIK AGT BAG3 BCL2L2 BMP4 BAK1 CIDEB AVP BAG5 CD5 CEBPB BAX ACVR1B BID CASP10 CASP1 BTK ARL6IP5 BBC3 CIB1 CDIP1 BOK CASP3 AEN

Column: Table1.docx-0-COA8
Genes (99): CXCL12 FBH1 FIS1 ENO1 FHIT DEDD FGFR3 DBH DNM1L GATA4 CREB3L1 CUL4A DNAJC10 CUL1 EPHA2 DDX47 CRIP1 FIGNL1 CTTN EIF2AK3 FZD9 FBXW7 FGA GATA1 CSF2 DYRK2 DDIT4 ERP29 ELL3 DELE1 GDNF GABARAP CRADD ERN1 DAP3 FGF10 DAP CUL5 FXN FGB G0S2 EDA2R CYLD DCC EYA4 DEDD2 CSNK2A2 FEM1B FAIM DAPK3 DNAJA1 EYA1 DDIAS FAIM2 DAXX FADD FNIP2 FAF1 DAPK2 FASLG DAB2IP E2F2 DPF2 EPO FAS CTSC DAPK1 DDX3X E2F1 ERBB3 EYA3 FGG CREB3 FGFR1 CSNK2A1 DIDO1 CUL2 CTH DIABLO CUL3 DDX5 CRH EP300 ERO1A EYA2 CX3CR1 FASTK ERN2 FYN CX3CL1 CTNNA1 GCLM FAM162A COL2A1 ERCC6 DAPL1 CYP1B1 DEPTOR DDIT3

Column: Table1.docx-0-GFRAL
Genes (98): LGALS12 IL2 KRT18 INHBA LCK HRK HNRNPK ITGAM LGALS3 GSK3B GPER1 ITM2C HMOX1 MAPK9 IFNB1 GZMB MAPK8IP2 MAP3K5 KRT8 IL6R MIF IGF1 MFF HGF JAK2 JMY HTRA2 ITGAV HIP1 IFI27L1 ZNF622 IL4 ING2 GGCT MAZ IKBKE HERPUD1 LTBR IFI6 ITPR1 ING5 HTT MAPK8IP1 HIPK2 IFI27L2 HSPA1A HIPK1 IL20RA GSTP1 GNAI3 GSK3A MAPK8 IL12A IL7 HINT1 LRRK2 MAEL KDM1A IFI27 GRINA HYAL2 HIF1A GNAI2 HSPB1 HMGB2 GHITM ZNF385B KITLG MADD HRAS MAPK7 MAP2K5 IL33 MARCHF7 IFI16 GSKIP MCL1 IVNS1ABP MDM2 INCA1 MELK ITGA6 HIP1R MAGEA3 ICAM1 LY96 GPX1 HYOU1 JUN INS HIC1 HDAC1 ITPRIP HSPA1B INHBB IL19 GSDME IFNG

Column: Table1.docx-0-MIR15A
Genes (90): PDIA3 NFE2L2 PF4 NOC2L NOG MNT PARP2 MSH2 PRKCA NFATC4 PAK5 NOL3 MLLT11 PDCD5 PAWR PEA15 OPA1 PIK3R1 PDK1 PCGF2 PHIP MLH1 PIAS4 MYBBP1A P2RX7 PIDD1 PLAGL2 NBN PLAUR POLB PLSCR3 PDPK1 PARK7 PPP2R1B PPM1F NUPR1 NOX1 FSTL1 PIH1D1 PRKCD PPIA NME5 NONO PPP3R1 PDCD6 NCK1 PPP1CA NCK2 P2RX4 NDUFS3 PINK1 PELI3 PMAIP1 PDK2 NLE1 MUL1 P4HB MMP9 MPV17L PRDX2 NGF NGFR PRELID1 PHLDA3 PDX1 PAK2 MSX1 POU4F2 NOS3 MSH6 NR4A2 NKX3-1 NDUFA13 PPP1R15A PML PPARD PPIF PLEKHF1 POU4F1 PPP1R13B MKNK2 PDCD10 MUC1 PARP1 PPP3CC NACC2 NMT1 PERP NANOS3 MOAP1

Column: Table1.docx-0-PRKDC
Genes (98): TAF9B PSME3 SSTR3 STK25 SFPQ PTPN2 SIVA1 RPL11 SP100 SRPX SH3RF1 SFRP2 TCF7L2 SRC RPS6KB1 PTPN1 SIAH1 TFDP2 SHISA5 RNF183 PSMD10 RACK1 S100A9 TERT SLC35F6 RB1CC1 SLC25A5 PSEN1 STX4 RHOT1 SGMS1 SERPINE1 RPL26 RNF41 RIPK3 SGPP1 PTH RPS3 TAF9 QARS1 STRADB SCRT2 STK3 STK4 SMAD3 RPS27L SEPTIN4 RIPK1 SHH NHERF1 SOD1 RAF1 PTPRC PRKRA SERINC3 RB1 RBCK1 RFFL SCN2A STK11 SIAH2 SNAI2 RTL10 S100A8 SNW1 PTTG1IP RNF34 SFRP1 SENP1 PTGIS SELENOS RHOT2 RTKN2 TFDP1 PRKN SKIL SST TFPT SYVN1 SCG2 SFN PYCARD SOD2 STYXL1 SIRT1 RRP8 RPS7 STK24 SELENOK PTEN RET PTPMT1 RELA SGPL1 RNF186 PRODH SORT1 SNAI1

Column: Table1.docx-0-TGFB1
Genes (99): ZNF205 TNFAIP3 CHMP6 YBX3 USP28 UBB TIMP3 TNFRSF10A UMOD TRAF1 BAX TPT1 TPD52L1 TOPORS YWHAH TMBIM6 ZC3HC1 VDAC2 CASP6 TP63 UBQLN1 TRIM32 YWHAB TRAF7 CASP9 TNFRSF1B TICAM1 TNFRSF25 USP47 TRAF2 CHMP2B UACA TRIB3 TMEM109 TYROBP CHMP2A TNFSF12 TNFRSF10B TRIAP1 CASP5 TRADD TGFB2 GSDMD CYCS ZDHHC3 WNT4 YWHAE YWHAZ TMEM161A CHMP7 CHMP4B TMBIM1 WWOX TMEM117 ZSWIM2 CASP8 CHMP3 URI1 TP53 TRIM39 BAK1 VNN1 TNFRSF12A YWHAG YWHAQ ZNF385A UNC5B TNFRSF1A TNFSF10 ELANE TP53BP2 YAP1 GSDMB TXNDC12 TLR4 CHMP4A THBS1 CASP4 TMC8 CHMP4C TIMM50 TGFBR1 TM2D1 TP73 TLR3 GPX4 UBE2K TMEM102 TRAP1 TICAM2 TNFRSF10C XBP1 WDR35 GSDMC CASP1 TMEM14A ZMYND11 CASP3 UBE4B

Column: Table1.docx-0-GSDME
Genes (88): TYK2 TNFAIP3 BID STAT5A TNFRSF10A VDAC1 TLR3 JAK2 GZMB NLRC4 PYCARD CAPN2 CAMK2B NLRP2 RBCK1 TNFSF10 PRKACA TRPM7 IFNAR1 PJVK BCL2 HSP90AA1 PLCG1 FADD TP53 CFLAR IFNB1 IL18 MLKL RNF31 MAPK8 STAT1 TICAM1 NOD1 FASLG BAX TP63 CHMP4A IFNGR1 IL6 FAS TRAF5 CHMP4B PPIA STAT2 TNFRSF10B CASP8 TRAF2 GLUD1 CAPN1 JAK3 CASP1 TRADD STAT4 NLRP6 STAT3 NLRP3 NLRP1 GLUD2 CHMP4C ALOX15 IRF9 PPID RIPK3 IRF2 FTH1 IFNGR2 TNFRSF1A STAT5B TLR4 GSDMA RIPK1 TIRAP CHMP2A XIAP IFNAR2 NOD2 JAK1 IRF1 AIFM1 CHMP2B AIM2 HMGB1 SCAF11 CYLD STAT6 NLRP7 IFNG

Column: Table1.docx-0-CHMP6
Genes (27): VDAC2 SMPD1 CHMP1A PGAM5 SHARPIN EIF2AK2 FAF1 DNM1L USP21 VDAC3 PYCARD TNFRSF10B CHMP7 BIRC2 BIRC3 ZBP1 SPATA2 NLRP3 VPS4A CYBB TNFRSF10A PLA2G4A CHMP5 IL33 SQSTM1 FTL PARP1
